Paper: PMC9834047
Source: Rummagene, which extracts columns of genes from supplementary tables. Genes are given as human symbols even where the study used another organism, and not in the table's order.

Column: 41586_2022_5547_MOESM4_ESM.xlsx-Suppl_Table_10-Unnamed_2
Caption: main mammalian lineages and include key primate species, representing all simian (anthropoid) lineages (Fig. **1**)  Supplementary Tables 1–11; see main PDF for legends
Genes (1212): CIB4, TMEM81, MFSD6L, TBX4, CCDC83, CCDC89, BPIFC, TDRD5, TMPRSS7, PAGE2, MICAL2, RBMXL2, H3-4, GK3, RIMBP3C, CIMIP2A, ADAM28, LDHAL6B, TOMM20L, ZNRF4, GARIN2, POU1F1, SLC9B1, NUP210L, NUTM1, TAS1R1, CCL24, TEX11, DYNLT2, FOXJ1, CST8, H1-8, ZCCHC13, GOT1L1, MYOM3, ADAMTS6, CTAGE1, ARGFX, RTP2, KIF14, CLEC9A, PDZD9, RFX8, TCL1A, OR7E24, DMRT1, FBXL13, ACOXL, ZNF728, IRGC, DMBT1, ASPM, CATSPER2, SOFU1, LRRIQ3, PNLIPRP2, DEPDC4, FLACC1, C4orf17, NCAPG, ABHD16B, MPC1L, KLK12, IGF2BP1, HOXB7, RGPD8, MYO3B, CCSER1, KCNE2, ADAD1, VCX3B, DLX4, DDX53, STK31, NACA2, RTTN, GOLGA6D, CCDC70, ZDHHC19, GARIN3, CCDC148, MAGEB1, TLX1, AQP6, GATA1, SLC36A3, ANKRD18A, IZUMO3, C22orf42, SUN5, BPI, PROK1, MEI4, TRIM29, CCR7, SAXO5, RXFP2, VASH2, CBY2, TSGA10IP, CCDC166, TEX47, DMRTB1, PRSS58, RNASE11, SPANXN5, C7orf57, PLAAT2, FEZF1, SLC2A14, TNFRSF13B, SHCBP1L, SLC1A7, PRELID2, MGAM, ZC3H11D, FBXW10B, TDRD12, WFDC10B, SLC25A21, MCMDC2, NPHS2, DCDC2B, EPYC, PRDM7, AGR2, DCAF4L1, C11orf42, CHCT1, METTL24, ROR2, SPINT4, CTAG2, PIF1, TTC16, ZC3H11B, CFAP92, DLEC1, CLCA2, RAD51AP2, KIAA1210, CCDC152, C22orf15, MYO3A, PAGE3, EFCAB8, H2AC20, TDRD9, PLB1, CFAP57, WEE2, GDF9, IQGAP3, PRR11, CDRT15L2, VCX3A, CCDC171, ZNF730, POU2AF2, DNAJB13, NLRP11, TEX19, SPATA21, DCST1, CDRT15, CFAP299, COL9A1, SPDYE3, TDRD1, CSTL1, KRT72, OVCH1, PAGE1, C1orf141, TEX14, AANAT, CKAP2L, DPEP1, ENO4, SMIM22, USH1G, C10orf120, CLEC12B, SPATA4, EFCAB6, CIMIP1, RBM46, OVOL1, SLC35G3, ARMC12, PDE6A, GGTLC2, SCN4A, NAA11, IL21R, MMEL1, VWA3A, ST6GALNAC2, SPACA1, PKD1L3, NPHS1, TMPRSS12, TMEM95, ATP13A5, IQCF5, TTK, FER1L6, CFAP99, MMS22L, ZNF99, MKI67, PRR27, KIF4B, DDX4, DNAAF4, CDHR4, C12orf42, CLHC1, LAMA1, PP2D1, HENMT1, HOATZ, C1orf94, WFDC3, CCDC182, PKD2L2, OTOG, IL31RA, ODAD2, SLC5A4, PROK2, GOLGA8H, POTEH, CRISP1, NXNL1, BMX, AQP8, MELK, VEPH1, FOXB1, NPIPB6, KATNAL2, DNAAF8, SPDYA, NT5DC4, PDE6G, C16orf95, VCX2, CNGA3, PLEKHG4, ZNF479, DNAH11, SRY, CATSPER4, TSKS, SPDYE4, SUN3, RGL4, TSPAN10, UTF1, PLA2G10, FBN3, FAM186B, SPMAP1, ANKRD31, RPE65, TOP2A, MAJIN, POTEC, MAK, C3orf52, CC2D2B, SLC35G6, LIPF, C21orf140, G6PC2, CDKN2A, EPB42, HORMAD1, NOX5, CCT6B, AARD, CCDC73, WDR88, GAGE10, DUSP29, TOPAZ1, MAGEA3, FHAD1, DDI1, NIBAN3, DYTN, SLC38A1, HAVCR1, LRRC26, HES2, PLCZ1, CLSPN, RS1, RSPH10B2, MMP20, FAM24A, CAGE1, CFAP107, LRTM3, LVRN, PLD6, RAD9B, SPTLC3, SPATA31E1, OPN5, FAM90A1, SLC24A5, NKX2-4, ARSJ, CATIP, NLRP5, MS4A5, DHH, LRRIQ4, ENTHD1, PPP1R42, A2ML1, GAGE1, CNGB3, SH2D7, L1TD1, OR2W3, PCDHB7, TEX22, ZBBX, TMEM215, TSSK4, KIAA2012, SPANXD, SPATA16, DRC3, SAMD3, STARD6, RTKN2, ZPBP, BRCA2, ADAM7, SPO11, KRTDAP, TERB2, RLN3, SACK1C, ESPNL, REG3G, TRIM58, ARHGEF39, ANKFN1, DNAH10, FAM187B, GOLGA6A, CDKL4, SPINK5, ORC1, KIF18B, C8orf48, CLCA4, SPAM1, PKD1L1, LRRD1, CATSPERB, TTLL11, SPMIP8, OVOL3, MEIG1, TSPYL6, TRIM61, C8orf74, BBOF1, PARPBP, ANKAR, RNF212, HORMAD2, OOSP2, TRPC7, TMEM202, CYP11B1, SPAG1, PSG8, IL23A, CNGA4, TPRG1, MSH4, ZNF257, TM4SF20, SPATA12, CCDC63, CCDC157, ADGRD2, OR11A1, MTBP, GPHA2, LOXHD1, WDR93, IL13, C1orf185, FANCD2, CCDC39, LAMB4, DPPA2, TRIM71, E2F2, SPMIP11, VRTN, TMEM40, PDE6C, EME1, SLC25A41, DLX3, TRH, CILP2, DRC11L, DUSP21, DAW1, TEKT5, RGS21, ACER1, ANKRD7, RNASE3, DNAJB7, BNIPL, MTFR2, CHEK1, SERPINB12, IL23R, GOLGA8S, EXO1, LHX4, PMEL, RSPH6A, RGPD4, TENT5D, ACTL8, LYG2, XRRA1, CIMAP2, CUBN, PABIR3, CFAP20DC, UBL4B, TEX46, MEI1, SPMAP2L, KLF17, ACTL10, P2RX1, ZNF560, DRC12, ERICH6B, SCML4, C22orf31, CFAP144, DNAJB8, FIMP1, TTC23L, CCDC192, FAM194C, SDR42E2, SLC22A16, KIFC1, EFCAB5, GBX1, TMEM89, ANKRD61, SLC43A3, BRIP1, ARHGAP11A, LRGUK, FSHR, SKA3, CBLL2, GOLGA8G, IHO1, TTC6, TRIM39, RNF183, SELENOV, EFCAB10, SLC5A2, PAPPA, SPMIP3, SMC1B, STAG3, C20orf144, CCDC179, MCPH1, CIMIP2C, SGO2, DPPA4, CD19, EVX2, SLC10A6, HFM1, ACTRT3, COL17A1, AXDND1, BPIFA3, EFCAB3, OR2H2, TSSK3, AHRR, HEPHL1, NR5A1, MGAM2, SEL1L2, SPMIP2, KIF18A, ESX1, OR5V1, PNLDC1, REC114, C18orf63, RGS13, CFAP68, ADIG, EFCAB13, LAMP3, CCDC196, CAPZA3, CT55, LCT, CDCA3, ZPBP2, DMRT3, SPEF2, FNDC7, POLQ, HSF5, H2AC1, ODF4, TYR, CTCFL, FBXO47, CCDC38, CCDC15, NEDD4, EFCAB9, SVOPL, CCDC158, C20orf173, SPATA31F1, CFAP95, DRC2, MND1, RUBCNL, SMIM21, GDPD4, FCRL4, DNAH14, NLRP7, C6orf118, PLSCR1, CENPE, SPTA1, ANHX, TXNDC8, MGAT4D, ACR, DNHD1, NR0B1, CFAP251, TSPAN19, KIF15, C9orf153, TREML2, LRRC36, E2F7, MROH5, ZNF541, PRSS38, LY86, CTAGE9, GUCA1C, EXD1, ANKRD30A, CAPN14, ACCSL, OTOGL, GNAT1, NUF2, STPG3, ZNF573, TMEM190, ETV2, CATSPERD, KIF6, KCTD19, TIGD4, AREG, TSBP1, POM121L2, ASF1B, KLK13, FAM178B, CBY3, PRKACG, MAGEC1, MCOLN2, CPA5, EFCAB12, C1QTNF12, CCDC175, IL22, CSNK1A1L, TGM7, BTG4, CFAP45, GOLGA6L2, CATSPERE, LCA5L, ZNF474, MAGEB2, ODAD1, PLK4, KCNU1, ATXN3L, TMC3, LPIN3, KEL, LRIT3, HIGD2B, CENPI, PLSCR2, STMND1, SLC38A11, UTS2B, USP50, LRRC43, VN1R2, CT47B1, MMP26, LRRC71, BIRC5, PRPH2, ABCA12, CENPK, LIPJ, COL6A5, FAM186A, NPSR1, LMNTD1, LUZP4, NEK5, IQCH, ERVW-1, TBC1D21, DIAPH3, C10orf53, CENPM, CCER1, TEX9, C11orf65, ADAM30, SSX3, CCDC185, TRIML1, HUS1B, CDK15, PTCHD3, FOXN1, ARHGAP40, INSL6, KLHL10, CXorf66, CCDC54, MROH2A, SCN9A, TNN, GTSE1, ADAM32, USP6, CFAP54, TTLL2, ANKUB1, SPATA46, PRTG, TP63, BUB1B, OR4Q3, CCDC60, TG, LRRC9, LRRC72, RIBC2, CACNG6, ZNF829, GFI1B, HEATR9, KNTC1, PRAME, APOBEC4, CERS3, ZNF695, RGPD1, NKX6-1, CEL, CATSPER1, DNAI2, CETN2, C1GALT1C1L, CEP128, RHBDL2, IZUMO2, CIMAP1A, C16orf96, CNBD1, SLCO6A1, GJA8, RNF17, TFAP2D, TEX35, NDC80, RUMY1, CIMIP7, FSCB, HHIPL2, SKA1, ESCO2, KPNA7, KIF2B, PPP1R36, ZNF850, FANCD2OS, BANF2, GPC2, PRND, CHRNB4, GOLGA8K, MOV10L1, SEPTIN14, PPEF1, SAMD13, POTEF, OR2H1, TMEM247, SLC9C2, NCBP2L, CDC20B, TFDP3, MAP3K19, C1orf56, SPMIP5, BEND2, LMX1A, FSIP2, PRDM9, ASB17, DCDC2C, CACNA2D4, FCGBP, KRT13, SHOX2, LIN28B, IZUMO1, KCNMB3, GUCY2D, DMRTC2, SIGLECL1, CIBAR2, TBC1D28, TSGA13, LGALS12, SPATA25, SPATA31G1, DCST2, IL4I1, CDRT4, C4orf51, CDC25C, ACSM4, BRDT, CCDC81, TDRD15, MEIOSIN, STPG2, MYF6, SLC6A2, TGM3, GREB1, POTED, FAM221B, PRSS54, KRT15, VSIG1, PFN3, ZNF683, C10orf67, LRRC52, DDIAS, CDC25A, ATP8B3, FOXM1, MAGEA4, TMC1, STKLD1, CCDC33, UBE2U, ZNF679, TEKTL1, TRIM42, CCN6, SLC15A5, SPAG17, HHLA2, BNC1, ANKRD60, IL5, SACK1E, MYEOV, PXT1, FOXN4, TP53TG5, MYBL2, MROH2B, DYDC1, DEPDC1B, C16orf90, SYCE2, YTHDC2, GARIN6, PASD1, CNBD2, C8B, TSSK2, CFAP100, IQUB, SLC30A8, DMC1, AK9, ASZ1, LRRIQ1, SLC9C1, ADGB, CCIN, C6orf163, TEKT1, FBN2, SNX31, SPMIP7, TMPRSS4, ZAN, M1AP, PLAC1, PRSS56, EFHB, C11orf16, TSLP, EVX1, MROH9, IQCF3, RDH8, C1orf105, CYLC1, TTC34, LIN28A, KIF2C, SULT6B1, LYZL2, RLN2, CDCA8, TTLL8, SSMEM1, OTOA, DPEP3, AKNAD1, XRCC2, IGFL2, RGS22, TBATA, CTRL, CCDC170, CIMIP4, KRT86, MEIOC, BNC2, C2orf78, TULP1, C12orf56, PIWIL2, TP53TG3D, DEFB119, PRDM13, CLCN1, C1orf87, FAM228A, HIPK4, DNAH12, POM121L12, LRRC18, FANCM, GLIPR1L2, GPR156, CFAP96, MYH15, CCDC87, CENPL, WDR64, SPMIP4, ZP1, CFAP58, ABCA4, CHIA, RBM44, USP29, C5orf52, C1orf167, SPOCD1, C14orf39, MFSD2B, SOX30, PKDREJ, ANKRD33B, ADAD2, C3orf22, COMP, ZNF208, SLC22A14, DAPL1, PSMA8, NMBR, SPATA9, TBC1D26, EQTN, TMPRSS15, PRSS37, ANO2, NXPE1, SPATA19, TPO, IGLL1, CIMAP1D, BPIFB1, TERB1, MIP, FAM217A, PRPS1L1, HBZ, CNTD1, LYPD4, DAZL, FAM227A, KIAA0825, TICRR, BARHL2, TACR2, IQCF6, DNAI3, KCNV2, FSCN2, BARX2, SHCBP1, ISL2, CXorf58, PLEKHS1, ZNF729, RNF32, GABRR1, SLC35G5, SPC25, TMEM217, ZNF732, VWDE, TEX15, CCDC122, BUB1, SYCP3, VWA5B1, TSSK1B, OTOR, NSUN7, GLT6D1, CATSPERH, RUNX2, CHRNA5, GGTLC1, FSCN3, TEKT4, GRHL3, CRYBG2, CDHR3, CD200R1L, MS4A3, DEPDC1, HYDIN, ATP13A4, ADAM29, TEX13A, IGF2BP3, HOXA7, ADAM2, TROAP, ACTRT2, GP9, ZP3, SPANXN1, NCAPG2, XKR3, C5orf47, FBXO43, CHRNB3, RGPD3, WDR87, CDKN3, MYF5, MCM9, NXF3, PI15, ARHGEF38, C1orf146, ZNF813, SLC26A8, CNTLN, CEP55, RIBC1, NEIL3, FAM3B, MUC4, RGPD2, TKTL2, SPATA45, MAGEC2, CPA6, CIMIP6, GPR18, SHOC1, ADAM18, C9orf57, KIF4A, MALRD1, VWA3B, CALR3, OIP5, GPR55, DNAH3, DNAJC5B, ASB5, ACTL7A, CFAP157, PRSS57, CCDC116, C6orf58, DGKK, COX6B2, RNF113B, SPMIP6, MROH8, HSD17B2, CCT8L2, FAM9A, PAX2, GML, ZSWIM2, CFAP300, TTLL10, LTA, KLK2, SMIM2, ADAM20, TEX36, OPRM1, RBBP8NL, ACP4, SULT2B1, PDCL2, SI, NME8, TEKT3, SLC9A2, PLA2G2C, ARHGAP28, CATSPERT, LY6K, PDILT, MS4A13, MIPOL1, SCN11A, JSRP1, DHRS9, LEKR1, CATSPER3, ZC2HC1B, SPATA17, DLGAP5, FKBP6, TRPM1, UBQLN3, HJURP, LEMD1, PIWIL1, PTPN20, RSPH14, PAX5, SYCP1, TMCO5A, SP140, DEUP1, DNAI4, SLC5A8, DMRTA2, WFDC11, OR4N2, CCDC42, BTNL8, SCP2D1, KCNH6, CFAP97D1, ANKRD62, SPATA32, FAAP24, SMIM23, HEPACAM2, DTL, TEX28, TEKT2, STRA8, FAM53A, PRSS48, FBXO15, CCDC172, MEIOB, C19orf67, ARMC3, GAGE12H, ZNF578, SCEL, CCDC169, C12orf71, DTHD1, OTUD6A, TMEM225, GLRA1, TMEM232, ABCC12, KIF11, DNAH17, SAXO1, ESR2, TTLL6, KIF24, DNAAF3, NOXRED1, MYO1H, DRC7, GCNT3, CFAP65, RFX6, CHRDL2, RGSL1, NCAPH, DNAAF6, ZBTB20, SLFNL1, FAM9C, FER1L5, CCDC27, LRRC74A, GOLGA8M, LRIT1, PSORS1C1, P2RX2, NANOS2, CLDN34, CENPF, MPIG6B, WDFY4, LRRC69, TESMIN, REDIC1, BOLL, CYP19A1, CCDC150, ZNF19, RPGRIP1, CDC45, OTC, RP1, FAM170B, SLC25A31, ZFP42, VCX, TSGA10, TBX22, MORC1, HDC, CDCA7, RAD21L1, ARRDC5, MTNAP1, IL1A, SERPINB5, TRABD2A, OLAH, TMC5, TRIM69, SPATC1, RNF212B, ZBTB32, PRPH, SPDYE1, SLC6A3, MBD3L1, CCNB3, ZIM2, DNAH8, RASEF, CFAP161, FRMD1

Column: 41586_2022_5547_MOESM4_ESM.xlsx-Suppl_Table_11-Supplementary_Table_11_Significantly_enriched_genes_in_X-bearing_and_Y-bearing_spermatids
Caption: main mammalian lineages and include key primate species, representing all simian (anthropoid) lineages (Fig. **1**)  Supplementary Tables 1–11; see main PDF for legends
Genes (82): AFF2, DDX53, GSPT2, ARSG, SPANXN5, MAP7D3, IGBP1, PDSS2, RBM6, IKBKG, PHF8, NUP62CL, TSPAN12, CYLC1, AKAP4, PRICKLE3, SCML1, GIPC3, ELAVL2, RIBC1, DIAPH2, CFAP47, ABI2, TMCC1, LRIG2, G6PD, ARHGAP15, MST1, KCNN2, CBLL2, RPGR, UPF3B, PCP2, PLEKHH1, FHL1, DNAH1, PDK3, HSFX4, MORF4L2, GLOD5, L1CAM, CACNA1D, TSC22D3, TMEM31, IL13RA2, MCC, PABIR3, VCX3A, DDX3X, CDKL5, PPP1R2C, HUWE1, PPEF1, OFD1, AGTPBP1, ATRX, HMGXB3, VCX3B, EFHC2, GATA1, OCRL, R3HDML, LAS1L, EMD, RBM41, CACNA2D2, HDAC6, SMC1A, TAF1, SAMD12, ASZ1, BEX2, KDM4C, ATXN3L, TSPAN6, EDA, DDX3Y, ZCCHC13, DUSP21, UBA1, BICD2, SYP
